Paper: PMC3913675
Gene lists read by software from the paper's tables and supplementary files (Rummagene). Names were converted to human gene symbols, whatever the organism studied; row order is not kept.

Column: pone.0087812.s006.doc-0-Unnamed_0
Caption: previously [16], [19], [20]. The primer sets used in this study are listed in **Table S1**  List of the primer sets used in this study. (DOC)  Click here for additional data file
Genes (15): ARX, GCK, INS, ISL1, MAFA, NEUROD1, NEUROG3, NKX2-2, NKX6-1, PAX4, PAX6, PCSK1, PCSK2, SLC2A2, SST
